Source: Rummagene, which extracts columns of genes from supplementary tables. Genes are given as human symbols even where the study used another organism, and not in the table's order.

Genes (85): ALDOA, ALOX5AP, AQP3, ARID5A, ARID5B, BCL3, BNIP3L, BTG1, BTG2, CCR7, CD2, CD44, CD69, CDKN1B, CLDND1, CMTM7, CORO1B, COTL1, CREM, CTLA4, CXCR3, CXCR4, CXCR6, CYBC1, CYTIP, DNAJB1, DUSP1, DUSP4, EEIG1, EML4, ENO1, FOS, FTH1, FXYD5, FXYD7, GAPDH, GCHFR, GPI, GPR183, GZMK, H3-3B, HIF1A, ICOS, ISG20, ITM2C, JAK3, JUN, JUNB, LDHA, LEPROTL1, LGALS3, MIF, MX1, MYC, NARF, NCF1, NFKBIA, NFKBIZ, OCIAD2, PABPC1, PBXIP1, PDCD4, PDE3B, PGK1, PIK3IP1, PKM, PLP2, PTMA, R3HDM4, RGS1, RNASET2, SARAF, SAT1, SELL, SLC2A3, SOCS1, SOCS3, SPOCK2, STAT3, TENT5C, TNFAIP3, TPI1, TSHZ2, ZFP36, ZNF101
Column: 41467_2021_27026_MOESM3_ESM.xlsx-Sheet1-Supplementary_Data_1_Differentially_expressed_genes_of_immune_cells_between_malignant_pleural_effusion_and_blood
Caption: the differentially expressed genes of each cell type between MPE and blood (Supplementary Data **1**)  Supplementary Data 1

Genes (110): ALDOA, AREG, ARID5A, ARID5B, ARRDC2, ATF7IP2, BACH1, BNIP3, BNIP3L, BTG1, CD3E, CD44, CD70, CD83, CDC42SE2, CHLSN, CHPT1, CIMAP1B, CIRBP, COL9A3, CREM, CTSH, CXCR4, CYTIP, DARS1, DDIT4, EIF1, ENO1, EZR, FOS, FTH1, FXYD7, GAPDH, GPI, GSTP1, H3-3B, HERPUD1, HIF1A, HLA-A, HMGB2, IDS, IFI44L, IFITM1, IL10RA, IL32, IL7R, IRF1, ISG20, JUN, KLF6, LAPTM5, LDHA, LEPROTL1, LY9, MAPK1IP1L, MIF, NARF, NFKBIA, NR4A2, P4HA1, PDE3B, PDE4B, PELI1, PGAM1, PGK1, PIM1, PIM2, PKM, PLP2, PMAIP1, PPP1R15A, PRDM2, PRDM4, PTMA, RCSD1, RGS2, RHOB, SARAF, SAT1, SEPTIN9, SKIL, SLC2A3, SMAP2, SMCHD1, SNX9, SOCS1, SOCS3, SPOCK2, SRRM2, STAG3, STAT1, STAT3, STK17B, SYNGR2, TENT5C, THEMIS2, TMEM123, TNFRSF13C, TPI1, TPT1, TRABD, TSC22D3, UBC, VAMP2, VPREB3, XAF1, YBX3, YPEL5, ZFP36L2, ZNF331
Column: 41467_2021_27026_MOESM3_ESM.xlsx-Sheet1-Unnamed_5
Caption: the differentially expressed genes of each cell type between MPE and blood (Supplementary Data **1**)  Supplementary Data 1

Genes (196): A1BG, ABCB1, ABLIM1, ACAP1, ADAM28, ADGRG3, APOBEC3G, APOBEC3H, AQP3, ARID5A, ATF7IP2, BNIP3L, BTG1, CAMK4, CAPG, CAPN12, CARD19, CCL3, CCL3L1, CCL5, CCR7, CD27, CD38, CD44, CD52, CD69, CD7, CD74, CD82, CD96, CKLF, CLDND1, CLEC2B, CMC1, CNN2, COA1, COTL1, CTSA, CXCR3, CXCR4, CXCR6, DARS1, DUSP1, DUSP2, DUSP4, EEIG1, EIF2AK2, EIF4EBP1, EML4, ENG, ENO1, EPHA4, ERGIC1, ETFB, FOS, FXYD5, GABARAPL1, GAPDH, GATA3, GCHFR, GPI, GPR183, GRAMD1A, GYPC, GZMK, H1-10, H2AJ, H3-3B, HIP1, HLA-DMA, HLA-DMB, HLA-DQB1, HLA-DRA, HLA-DRB1, HMGA1, IER2, IFI44L, IFI6, IFITM3, IGFBP4, IL2RB, IL7R, IRF7, ISG15, ISG20, ITGA1, ITM2A, ITM2C, JAK3, JUN, KDM5B, KIR2DL4, KLF6, KLRB1, KLRC1, KRT81, KRT86, LDHA, LDLRAP1, LEPROTL1, LTB, LY6E, MCUB, MFGE8, MIF, MPG, MT-ND1, MX1, MYC, NARF, NCF1, NCOR2, NDUFS5, NFKBIA, NFKBIZ, NIBAN1, NOP53, OCIAD2, OGT, OXNAD1, PABPC1, PBXIP1, PDCD4, PDE4B, PGK1, PIK3IP1, PKM, PLP2, PPDPF, PPP1R14B, PPP1R15A, PTMA, RACK1, RBPJ, RGCC, RGS10, RHOB, RPL10A, RPL13, RPL13A, RPL17, RPL18, RPL22L1, RPL23A, RPL24, RPL27A, RPL28, RPL30, RPL35A, RPL36, RPL41, RPL8, RPL9, RPLP0, RPLP1, RPS15A, RPS18, RPS19, RPS20, RPS23, RPS24, RPS25, RPS28, RPS5, RPSA, RUNX2, SARAF, SATB1, SELL, SKIL, SLC16A3, SRSF5, STK17A, SYK, SYPL1, TBCD, TC2N, TCF7, TMEM123, TMEM14B, TMEM14C, TMIGD2, TNFAIP3, TNFRSF18, TNFRSF4, TPI1, TPT1, TSC22D3, TSTD1, TTC39C, TTN, VIM, XAF1, XCL1, XCL2, ZNF683
Column: 41467_2021_27026_MOESM3_ESM.xlsx-Sheet1-Unnamed_10
Caption: the differentially expressed genes of each cell type between MPE and blood (Supplementary Data **1**)  Supplementary Data 1

Genes (380): A2M, ACTB, ACTG1, ADAM9, ADAP2, ALDOA, ALOX15, ALOX5AP, ANKRD22, ANPEP, ANXA2, APOBEC3A, APOC1, AQP9, AREG, ARF6, ARHGAP18, ARHGDIA, ARL4C, ARL6IP1, ARLN, ATF5, ATOX1, BCKDK, BCL2A1, BHLHE40, BNIP3, BNIP3L, BST2, BZW1, C1QA, C1QB, C1QC, C1orf162, C1orf54, C3AR1, CALM1, CALM3, CALR, CCL2, CCL24, CCL3, CCL3L1, CCL4, CCL4L2, CCND1, CCND2, CCR1, CCR5, CD14, CD163, CD1A, CD1B, CD1C, CD1E, CD40, CD53, CD59, CD63, CD68, CD72, CD74, CD81, CD83, CD84, CD86, CD9, CDCP1, CDKN1A, CFL1, CHCHD7, CHLSN, CIB1, CISD2, CKB, CLEC10A, CLEC5A, CNDP2, COLEC12, COX20, COXFA4, COXFA4L3, CRELD2, CREM, CST3, CST7, CSTB, CTSB, CTSH, CTSL, CTSZ, CXCL1, CXCL16, CXCL2, CXCL3, CXCL8, CYCS, CYP27A1, CYSTM1, DAB2, DAD1, DARS1, DBI, DDAH2, DDIT4, DHRS3, DNAJB1, DNAJB11, DRAM1, DSE, DYNLL1, EGR2, EGR3, EHD4, EIF5A, ELOC, EML4, EMP1, EMP3, ENG, ENO1, EPB41L3, EPSTI1, EREG, ERO1A, ETS2, ETV5, ETV6, EVL, EZR, FABP5, FAM162A, FAM20A, FAM20C, FBP1, FCER1A, FCER1G, FCGR1A, FCGR2B, FKBP2, FLOT1, FLT1, FN1, FOLR2, FPR3, FTH1, FTL, G0S2, GADD45GIP1, GALM, GAPDH, GBP1, GLUL, GNA15, GNG10, GNG5, GPI, GPNMB, GPR183, GPRIN3, GRB2, GSN, GSTO1, GTF3C6, GUK1, H3-3B, HAMP, HAVCR2, HBEGF, HCST, HIF1A, HLA-DMA, HLA-DPA1, HLA-DPB1, HLA-DQA1, HLA-DQB1, HLA-DRA, HLA-DRB1, HLA-DRB5, HMGA1, HMGN1, HMOX1, HNRNPA3, HPRT1, HSP90AA1, HSP90AB1, HSP90B1, HSPA1A, HSPA5, HSPB1, HSPE1, ICAM1, IDH1, IER3, IFI30, IFI35, IFI44L, IFI6, IFIT3, IFITM1, IFITM3, IFNGR2, IL18BP, IL1B, IL1RN, IL2RG, IL32, IL4I1, IL7R, INSIG1, IRF7, ISG15, KDELR2, KIFC3, LAIR1, LAP3, LAPTM4A, LDHA, LGALS1, LGMN, LILRB4, LIMS1, LIPA, LITAF, LMNA, LRG1, LTB, LY6E, MAF, MAFB, MANF, MAP3K8, MARCKS, MARCO, MCEMP1, METRNL, MGAT1, MGAT4A, MIF, MRC1, MRPS6, MS4A4A, MS4A6A, MSR1, MT1F, MT1X, MT2A, MX1, MYDGF, MYL6, MYOF, NAMPT, NDUFB2, NECTIN2, NET1, NME1, NPC2, NPL, NPM1, NRP1, NUCKS1, NUTF2, OLR1, P4HA1, P4HB, PALLD, PARVB, PDIA3, PDIA4, PDIA6, PEA15, PFKP, PGAM1, PGK1, PHLDA1, PHPT1, PIM1, PIM3, PKIB, PKM, PLAU, PLAUR, PLD4, PLEK, PLIN2, PLSCR1, PLTP, PNP, POMP, PPA1, PPDPF, PPIA, PPIB, PPP1R14A, PRDX1, PRDX2, PRDX4, PSMA6, PSME2, PTMA, PTMS, PTPN7, PTTG1IP, RAB13, RAB20, RAN, RBM8A, RBPJ, RETN, RGCC, RGL1, RHEB, RHOC, RNASE1, RNASET2, RNF181, RPN2, RPS27L, RUNX1, S100A10, S100A11, S100B, SAMSN1, SDF2L1, SEC61G, SEMA6B, SEPTIN6, SERPING1, SIGLEC1, SLAMF8, SLC16A3, SLC25A19, SLC25A39, SLC2A3, SLC2A5, SLC39A8, SNX8, SNX9, SPCS2, SPINT2, SPP1, SRGN, SSB, STAB1, STAT1, SYNGR2, TBL2, TGM2, THBD, TIMP1, TMBIM6, TMED10, TMED9, TMEM109, TMEM167A, TMEM51, TMEM70, TMSB10, TMSB4X, TPI1, TPM4, TREM1, TREM2, TUBA1A, TUBA1B, TUBA1C, TUBB, TUBB4B, TUBB6, TXNDC17, TYMP, UPP1, VAMP5, VAMP8, VDAC1, VMO1, VSIG4, YBX1, YWHAH, ZFP36L1
Column: 41467_2021_27026_MOESM3_ESM.xlsx-Sheet1-Unnamed_15
Caption: the differentially expressed genes of each cell type between MPE and blood (Supplementary Data **1**)  Supplementary Data 1

Paper: PMC8602344
